Paper: PMC11538512
Gene lists read by software from the paper's tables and supplementary files (Rummagene). Names were converted to human gene symbols, whatever the organism studied; row order is not kept.

Column: 41419_2024_7194_MOESM2_ESM.xlsx-shp63_vs_shC-Unnamed_2
Genes (53): CAPZA2, CLTC, ERLIN2, HNRNPH2, PRPF8, HP1BP3, LRRFIP2, DNAH6, CDKN2AIP, LYZ, SCAF8, SVIL, AKAP8, AGO2, CPSF1, POLR2A, FIP1L1, RFC1, ZNF830, PARP2, RPS15, NEK9, HSPA12B, HSPA9, CSNK1A1, PLEC, XAB2, POLR2J3, ADAMTS7, RBM3, MX2, CORO1C, POLR2L, RPS28, EIF2S3B, NRG1, FAM184B, UNC45A, TOP2A, EIF5A2, IFI16, YTHDC2, HNRNPA0, FBL, SRRT, UPF2, MIOS, DCTN2, EMC6, BCAS2, SACK1H, TOP3B, CCT5
